Paper: PMC12048643 (part 8 of 15)
Gene lists read by software from the paper's tables and supplementary files (Rummagene). Names were converted to human gene symbols, whatever the organism studied; row order is not kept.

Column: 44318_2025_409_MOESM3_ESM.xlsx-regulonTargets-HAND1
Genes (1072): ABAT ABCA4 ABCB7 ABHD11 ABR ACAD11 ACAN ACE ACIN1 ACKR3 ACSF2 ACSF3 ACSL6 ACTG1 ACTN1 ACVRL1 ADA ADAM11 ADAM33 ADAMTS10 ADARB1 ADCY2 ADCY3 ADCY5 ADGRA2 ADGRD1 ADRA1B ADRA2C AEBP1 AFAP1L2 AFF1 AFF3 AGAP3 AGPAT2 AGPAT4 AGTRAP AHDC1 AHNAK AHNAK2 AIF1L AIFM1 AKT1 AKT1S1 ALDH2 ALDOC ALPK3 ALS2CL AMER3 AMIGO2 AMPD3 ANGPTL2 ANKRD33B ANKRD42 ANKRD65 ANPEP ANXA11 ANXA2 ANXA4 ANXA6 AP1B1 AP2S1 AP3B2 APBB1 APLNR APLP2 APOC1 APOE APPL2 AQP3 ARAP1 ARAP3 ARF1 ARF3 ARFIP1 ARFIP2 ARHGAP1 ARHGAP23 ARHGAP27 ARHGAP29 ARHGAP4 ARHGDIA ARHGEF1 ARHGEF10L ARHGEF16 ARHGEF2 ARHGEF3 ARHGEF6 ARID3A ARID3B ARPC2 ARPC3 ARRB1 ARRDC1 ARVCF ASIC1 ASL ASPSCR1 ASS1 ATG101 ATG16L1 ATG2A ATOH8 ATOSB ATP12A ATP1A2 ATP2B4 ATP6V1D AURKAIP1 AXIN2 B3GAT2 B3GNT2 BAG3 BAHCC1 BAHD1 BAIAP2 BAMBI BASP1 BAZ2A BBC3 BBLN BCAR1 BCAR3 BCKDHA BCL11A BCL11B BCL3 BCL9L BFSP1 BIK BIN1 BIN3 BLCAP BLVRB BMP4 BMP7 BMPER BNC2 BOK BSG BTK C10orf71 C14orf119 C2orf68 C6orf132 C6orf62 CA14 CABP7 CACNA1G CACNA1H CACNA2D2 CACNG8 CADM1 CALCOCO1 CALM1 CALR CAMK2G CAMKK1 CANT1 CAP1 CAPG CAPN15 CARHSP1 CCDC120 CCDC167 CCDC51 CCDC85C CCND1 CCND3 CCNDBP1 CD151 CD4 CD63 CD79B CD81 CD9 CDA CDC34 CDC42EP1 CDC42EP2 CDC42EP4 CDH11 CDH22 CDH23 CDH24 CDH4 CDIP1 CDK18 CDK2AP1 CDK2AP2 CDK5R1 CDRT4 CEBPA CEBPB CELSR1 CELSR2 CEP164 CEP170B CERCAM CERK CERS2 CERS4 CGN CGNL1 CHD3 CHD4 CHMP1A CIB1 CITED2 CIZ1 CLCN5 CLDN19 CLEC11A CLIC3 CLIP3 CLK3 CLSTN3 CLTC CLU CMIP CNOT10 CNOT3 CNOT8 COL13A1 COL16A1 COL27A1 COL5A1 COLQ COMTD1 COPA CORO1B CORO2A CORO2B COX19 COX5B COX6A1 CPLX2 CRABP2 CREB3L1 CRLF1 CRMP1 CSF1 CSK CSMD2 CSNK1G2 CSPG4 CSRP1 CTDNEP1 CTIF CTNNB1 CTNND1 CTR9 CTSD CUL4B CXADR CXXC5 CYB561 CYBA CYGB CYLD CYSTM1 DAB2 DALRD3 DAXX DBN1 DCC DDOST DDT DENND1A DENND2B DGAT1 DGKD DGKZ DISC1 DISP1 DISP3 DLGAP4 DLL1 DLST DLX3 DLX4 DMAP1 DNAJA4 DNAJC1 DNAJC15 DNAJC3 DNMT3B DNPEP DOC2B DPYSL2 DRD2 DSCAML1 DST DTX1 DUSP10 DUSP2 DVL1 DYNC1H1 DYRK1B ECE1 ECSCR ECSIT EEF1A2 EEPD1 EFHD2 EFNB1 EFNB2 EGFL7 EGR1 EHD1 EHD2 EHD3 EIF2A EIF3D EIF3M EIF4E3 EIF6 ELAC2 ELK3 ELL ELL2 ELMO1 ELN EML4 EMP3 EPB41L2 EPHA2 EPHA4 EPHB6 EPHX1 ERBB2 ERC1 ESCO1 ETS1 EVA1B EVX1 EXOC3 EXT1 EXTL3 F11R FADS2 FAIM2 FAM110A FAM171A2 FAM20C FAM234A FAM78A FARP1 FASN FAXDC2 FBLIM1 FBLN1 FBRSL1 FBXL18 FBXO2 FBXO8 FBXW7 FBXW9 FGF3 FGFR1 FGFR2 FGFR3 FGFR4 FHL3 FLCN FLI1 FLNC FOSL2 FOXF1 FOXH1 FOXO1 FRRS1 FSCN1 FURIN FUT8 GAD1 GAL GALK1 GCK GCNT1 GFOD1 GFPT2 GFRA2 GJA1 GJB2 GLA GLI3 GLYCTK GMPR2 GNAI2 GNAI3 GNAO1 GNL1 GNPTG GOSR2 GPAM GPC1 GPN2 GPR55 GPRC5B GPRC5C GPRIN1 GPSM1 GPSM3 GPX3 GRB10 GRHL3 GRK5 GRM4 GRN GRP GSC GSDMD GSN GSTZ1 GTF3C1 GYG1 GYPC HAND1 HARS1 HAS2 HDAC4 HECW2 HIC2 HOXA1 HOXB3 HOXB6 HOXB7 HPS1 HSD17B1 HSP90AB1 HSPB1 HSPG2 HTRA3 HUNK HVCN1 IDH1 IFFO2 IFT22 IFT46 IFT54 IGBP1 IGDCC3 IGDCC4 IGFBP4 IGLON5 IGSF8 IGSF9B IKBKE IKZF1 IL1R1 INF2 ING1 INPP5F INPP5K IP6K3 IQSEC2 IRF1 IRF2BPL ISLR ISOC2 ISY1 ITGA3 ITGA5 ITGA8 ITGA9 ITM2C ITPK1 ITPR3 JAK1 JAKMIP2 JUNB KALRN KANSL1L KAT2B KATNIP KAZN KBTBD8 KCNAB2 KCNC4 KCNG1 KCNK12 KCNK3 KCNK5 KCNQ2 KCP KCTD14 KDELR1 KDELR3 KDR KHDRBS1 KHDRBS3 KIAA0930 KIAA1958 KIF26A KIF5C KIFC3 KLF10 KLF13 KLF15 KLF16 KLF6 KLF7 KLF8 KLHL29 KNDC1 KREMEN1 KREMEN2 KRT8 KRT9 KSR1 L1CAM LAMA5 LAMC3 LASP1 LDB1 LDB2 LDLRAP1 LEF1 LETM1 LFNG LGALS3BP LHFPL2 LHX1 LIMD2 LIN28A LINGO1 LLGL2 LMAN2 LMNA LMTK3 LONRF1 LOXL1 LPAR3 LPCAT1 LPIN1 LRP1 LRP3 LRP8 LRPAP1 LRRC32 LY6E LYN MAF MAFG MAGED1 MAGED2 MAL MAN1C1 MANBAL MAP1A MAP1B MAP3K11 MAP4 MAP4K2 MAPK10 MAPK12 MAPK3 MAPK7 MAPKAPK3 MATN2 MBNL3 MDGA1 MECOM MESP2 METTL23 MGAT1 MGRN1 MICALL2 MID1 MID1IP1 MIEF1 MINK1 MLXIPL MMP14 MMP17 MN1 MOB2 MOCS3 MON1B MPG MPPED2 MRC2 MRGPRF MROH1 MSN MSX1 MTA2 MTA3 MTIF3 MXD4 MXRA8 MYADM MYH9 MYL12A MYO18A MYO1C N4BP3 NAA60 NABP1 NACC2 NAPA NAV1 NAV2 NBL1 NBPF20 NCAM1 NCKAP5L NCOR2 NCSTN NDNF NDRG1 NDST1 NDUFC1 NDUFS2 NECTIN2 NES NFATC1 NFE2 NFE2L1 NFKBID NGEF NHERF1 NHERF2 NHSL3 NINJ1 NKAIN4 NKD1 NKD2 NLGN2 NMNAT1 NOSIP NOTUM NPHP4 NPW NR1H2 NRCAM NRG2 NRGN NRP1 NRSN2 NTM OAF OCA2 OLFM1 OLFM2 OLFML2A ORAI1 OSBP2 OSBPL10 OSBPL6 OST4 OTX2 P4HB PACSIN1 PACSIN2 PACSIN3 PAK1IP1 PALD1 PALM PAMR1 PAQR8 PARVB PCDH19 PCED1B PDE4A PDE6B PDE6D PDE6G PDE9A PDGFRB PDK2 PDLIM2 PDLIM4 PDZD11 PEG10 PEPD PEX6 PFN1 PHF5A PHLDA3 PHLDB2 PI4KB PIEZO1 PIGQ PIK3R1 PIK3R2 PIK3R3 PIP5K1C PISD PKP3 PLCB3 PLCD3 PLD2 PLD3 PLEC PLEKHA1 PLEKHA6 PLEKHB1 PLEKHG3 PLEKHG5 PLEKHH3 PLEKHM2 PLTP PLXNA2 PLXND1 PMEPA1 PNPLA2 PNPLA4 POLD4 POLDIP2 PPARGC1B PPFIBP1 PPP1R12C PPP1R1B PPP2R2C PPP2R5B PREX1 PRICKLE2 PRKAR2A PRKCD PRKCQ PRKCZ PRKD2 PRR5 PRRX1 PSD PSMB1 PTBP1 PTCH1 PTDSS2 PTGDS PTH1R PTK7 PTPN14 PTPN4 PTPRU PTRH2 PWWP2B PYM1 R3HDM4 RAB11FIP4 RAB11FIP5 RAB15 RAB20 RAB37 RAB8B RAC1 RACK1 RADIL RALB RAPGEFL1 RASA3 RASGEF1B RASL10B RASL12 RASSF8 RBM47 RCAN3 RCHY1 RENBP RER1 RET REV3L REXO1 RGL2 RGMA RGMB RHOF RHOG RHOQ RIMS3 RINT1 RIPK1 RIPK4 RNF167 RNF25 RNPEPL1 ROBO3 ROMO1 ROR2 RPP25 RRAS RREB1 RTKN RTN4R RTN4RL1 RTN4RL2 RXRA S100A10 S100A13 S100A16 SACK1B SACK1F SACK1H SALL4 SAMD4A SAP30L SATB2 SBNO2 SCD SCUBE2 SCX SDC3 SDC4 SDF2 SDK2 SEC14L2 SEC31A SELPLG SEMA3B SEMA3F SEMA4B SEMA4C SEMA6D SEMA7A SESN2 SETBP1 SFMBT2 SH2B3 SH3BP1 SH3BP2 SH3GLB2 SHANK2 SHB SHC1 SHISA6 SHISA8 SHQ1 SIX4 SKIC2 SLC16A2 SLC20A1 SLC25A1 SLC25A22 SLC25A29 SLC25A37 SLC29A3 SLC30A7 SLC35F6 SLC36A1 SLC37A1 SLC38A10 SLC38A5 SLC39A14 SLC41A1 SLC43A2 SLC45A3 SLC6A6 SLC6A8 SLC6A9 SLC7A7 SLC8A3 SLC9A1 SLIT3 SMARCD2 SMOX SMPD3 SMTN SMYD2 SNED1 SNX9 SOCS2 SOCS3 SORCS2 SOX18 SOX9 SP1 SP6 SP7 SPARC SPHK1 SPINT1 SPIRE2 SPRED2 SPRY2 SPSB1 SPSB4 SPTLC2 SQSTM1 SRC SSH1 SSR2 SSTR2 STARD10 STARD3 STARD9 STAT6 STK10 STK36 STMN2 STOML2 STT3A STX1A SUB1 SULT1A1 SUPT4H1 SURF4 SYF2 SYN3 SYNDIG1 SYNE3 SYNGR1 SYNPO SYT2 SYT6 SYTL1 TAGLN2 TANK TAOK2 TAOK3 TAP2 TASP1 TBC1D22A TBC1D9B TBL1X TBX3 TCAF1 TCEAL8 TCEAL9 TCF15 TCF20 TCF4 TCF7 TCIRG1 TDRD7 TEAD1 TEAD4 TENM4 TESK2 TET1 TEX264 TFB1M THOC5 TIMM13 TIMP1 TJAP1 TLE3 TM9SF3 TMA7 TMBIM1 TMC6 TMEM132C TMEM164 TMEM184B TMEM51 TMEM92 TNC TNFAIP2 TNFAIP3 TNFRSF14 TNFRSF1A TNFRSF1B TNIK TNK2 TNNI3 TNNT1 TNNT3 TNPO1 TNPO3 TNS2 TOLLIP TOP1MT TP73 TPGS1 TPRG1L TPST2 TRABD TRAF7 TRAM1 TRAPPC5 TRIB2 TRIO TRIOBP TRIP10 TRO TRPS1 TRPV2 TRPV4 TRUB2 TSC2 TSC22D4 TSHZ3 TSKU TSPAN17 TSPAN9 TSPEAR TSPO TSSC4 TST TTC39C TTPAL TTYH2 TUBB2B TUBGCP2 TUNAR TWF2 TXN2 TYRO3 UBALD1 UBASH3B UBE2E1 UBE4A UBL5 UBTD1 UBTF UCP2 ULK1 UMAD1 UNC45A UQCC4 UQCRH URM1 USF1 USP8 UST UTRN VAMP5 VANGL1 VASN VASP VAT1 VIPR2 VPS25 VRTN VWA1 VWA5B1 WBP1 WBP1L WDR45 WDR81 WDR86 WFS1 WIPF1 WLS WNT11 WNT2B WNT3 WNT5A WNT9A WWTR1 YIPF2 YKT6 YTHDF1 YWHAB ZAP70 ZBTB45 ZBTB7A ZBTB7B ZCCHC24 ZCCHC9 ZDHHC18 ZDHHC8 ZDHHC9 ZFP36L1 ZFP36L2 ZFTRAF1 ZFYVE1 ZHX2 ZIC2 ZIC5 ZNF101 ZNF296 ZNF385A ZNF408 ZNF423 ZNF580 ZNF622 ZNF668 ZNF687 ZNHIT1 ZSCAN10 ZSWIM5

Column: 44318_2025_409_MOESM3_ESM.xlsx-regulonTargets-HAND1_cust
Genes (342): ABTB2 ACTN1 ACVRL1 ADAM19 ADAMTS9 ADAMTSL2 ADGRA2 ADGRB2 ADNP2 ADORA1 ADRA2C AFAP1L2 AHNAK ALDH1A3 ANKH ANKS6 AQP3 ARHGAP40 ARHGAP44 ARHGEF10L ARL4C ARMH4 ARRDC3 ASCL2 ASS1 ATF3 ATOH8 ATRNL1 B3GALNT1 BAG3 BAMBI BEX1 BLCAP BMP4 CADM1 CALB2 CAT CCBE1 CD44 CD6 CDH11 CDH22 CDH4 CDHR1 CEMIP2 CGNL1 CHGA CHST1 CHSY1 CITED2 CLDN11 CLEC1A CLSTN2 CMTM3 CMTM4 CMTM7 COBLL1 COL5A1 COL6A5 COL6A6 CRB2 CREB3L1 CREG1 CTSK CYGB DAAM1 DGKB DISP3 DKK3 DOK4 DUSP10 DUSP7 EFHD2 EFNB1 EGLN3 EHD3 ELF3 ELN EMP1 EPHB2 EXOC1L F3 FAM13A FAM234B FAM89A FBLN2 FEZ1 FGD5 FGF19 FGF4 FGFR1 FGFR2 FHL2 FIBIN FLRT2 FLT1 FMOD FNIP2 FOS FOSL2 FOXF1 FOXN4 FRMD4B FRMPD2 FST GAD1 GADD45A GADD45G GATA2 GATA3 GBP4 GCK GCNT1 GDF2 GDF3 GFPT2 GLIPR2 GLT1D1 GNG2 GPR20 GPR83 GRAP2 GYPE HAND1 HAS2 HCN4 HECW2 HEY2 HIC1 HK1 HLX HOPX HOXB2 HOXB3 HOXB4 HOXB5 HOXB6 HOXB7 HOXB8 HOXB9 HPDL HRH2 HTRA1 HUNK HVCN1 ICA1 ID2 IGDCC3 IGFBP4 IGSF3 IKZF1 IL6 INSYN1 INSYN2B JAZF1 JCAD JUN KATNB1 KAZN KCNG1 KCNH2 KCNK17 KCNN2 KDR KIAA0930 KIAA1217 KIF26A KIF5C KLF2 KLF5 KLF6 KLHL4 KLRG2 KRT19 KRTCAP3 LAD1 LAMC3 LEF1 LEFTY2 LGALS12 LGR5 LHFPL6 LIMA1 LIPG LMNA LMO2 LPGAT1 LRRC32 LUM LYN LYPD6B MAF MESP1 MESP2 MFAP4 MGAT3 MINAR1 MMP15 MPPED2 MYCN MYL4 MYO5B MYOCD MYOF NAA60 NAV2 NECTIN1 NETO1 NEURL1B NFIA NKAIN3 NMD3 NOD1 NOG NR0B1 NRG1 NRG2 NRN1L NSMCE1 NUAK1 OAF OAS1 OAS3 OPHN1 OSBP2 P2RY6 PALM PAPSS1 PARVB PCSK2 PDZD2 PELI2 PENK PFKP PGF PHLDB2 PID1 PIK3R1 PJA1 PKIA PLEKHA6 PLEKHA7 PPARGC1B PRNP PRR9 PRTG PSTPIP2 PTGS1 PVR PXYLP1 RASA3 RASGRP3 RASSF10 RASSF8 RBFA RBP1 RCSD1 RGS13 RHOB RIMBP2 RND3 RNF175 RNF19B ROR1 RPH3A RUNX1 SALL1 SDC4 SEC14L2 SEMA7A SH2D4B SH3RF2 SHISA6 SHISA9 SHOX2 SLC1A3 SLC1A5 SLC36A2 SLC38A5 SLC47A1 SLC6A1 SLCO2A1 SLIT3 SLPI SMAD3 SMOX SNAI1 SNAI2 SNCAIP SNPH SOCS1 SOX7 SPRY1 SPRY4 SPSB4 SRC ST3GAL1 ST6GALNAC5 ST8SIA2 STC2 STK17B STRA6 SVEP1 TANC1 TBX3 TBXT TCERG1L TEAD1 TFAP2A TLE3 TMEM185A TMEM54 TMEM74B TMEM88 TMOD1 TNC TNFAIP3 TNFRSF1B TNFSF9 TNS4 TOM1L1 TOMM7 TRIM8 TRPV2 TSHZ3 TSPAN32 TTC39B TUBB2B TUBB6 UNC5B UNC5C USP18 VASN VEGFA WIPF1 WLS WNT11 WNT4 ZAP70 ZCCHC24 ZFP36L2 ZNF90

Column: 44318_2025_409_MOESM3_ESM.xlsx-regulonTargets-HAND1_cust_neg
Genes (348): AACS ABCC9 ABHD6 ABLIM3 ACOX3 ADAMTS12 ADAMTS19 ADAMTS5 ADGRG2 ADRA2A ADTRP AGFG2 AGL AKAP19 AMIGO2 ANXA1 AP1S2 APBB2 APOL3 ARHGAP24 ARHGEF15 ARMC7 ARRDC1 ASB5 ASB9 ATP1B2 B3GNT2 B3GNT4 B3GNT5 B3GNT7 B4GALT4 BCAT2 BMP7 C3orf80 CA11 CACNA1B CACNA2D3 CALB1 CALCR CAMKK2 CAPN12 CARMIL2 CASK CASP6 CASQ2 CAV1 CAV2 CAVIN3 CCDC81 CCKBR CCN2 CCNG2 CD177 CD36 CD48 CDH18 CDH8 CDRT4 CELF2 CEP170B CER1 CFAP126 CLDN1 CMAS CNGA4 COCH COL9A2 COMMD7 COXFA4L2 CPE CRISPLD1 CTNNA3 CTSF CXCR4 DAB1 DACH1 DDIT4 DECR1 DKK1 DKK4 DLGAP2 DMBX1 DMTN DNAJC25 DNAJC6 DNASE1L3 DNER DOK6 DRAXIN DSCAM DUSP4 DUSP6 EFNA3 EFR3B EHHADH ELOVL2 EOGT EOMES EPB41L3 EPHA1 EPSTI1 ERBB4 ERICH3 ESYT3 ETV1 EXOC6 FAM184A FAM20A FAM222A FBXO34 FGF17 FGF5 FLNB FLRT3 FOXO1 FRMD6 FXYD6 FZD2 FZD5 FZD8 GAB2 GABRA5 GABRQ GBX1 GLRX GNAO1 GNG4 GPR132 GRIPAP1 GRP GSC HAND2 HHEX HOMER2 HOOK1 HRK HS3ST2 HTR1E ID1 IER3 ITGA3 ITGA4 ITIH5 JUP KCNF1 KCNJ2 KCNJ8 KCNK12 KIT KL KLKB1 LAMA2 LAPTM4A LARGE1 LAYN LCP1 LMX1B LRFN5 LRIG1 LRIG3 LRRC43 LRRC53 LRRCC1 LYPD1 MAML3 MAOA MAP3K15 MAP3K8 MAP3K9 MAPK10 MARCHF3 MB21D2 MBP MCAM MCCC1 MCF2L2 ME2 MED12L MEGF10 MEPE MIXL1 MLLT3 MME MMP17 MMP23B MN1 MTUS1 MXRA5 MYB MYCT1 NAALAD2 NBL1 NFASC NFKBIA NMU NODAL NOTUM NPM2 NR3C1 NR5A2 NT5DC3 NTN1 NTN4 NXPH4 ODAD2 OPA1 OR10D3 OR6S1 OR8G5 OSBPL6 OSMR OTUD5 OTX2 OXTR PAQR5 PCDH18 PCDH20 PCDHB5 PCED1B PDZRN4 PGPEP1 PIK3AP1 PIK3CB PIK3R3 PIK3R5 PIM2 PLA2G3 PLAU PLCB1 PLCXD3 PLD1 PLEKHG6 PLSCR4 PNRC1 POLB POMC PPP1R1B PRDM1 PRKAG2 PRKD1 PROSER2 PROX1 PRR16 PRSS12 PRSS35 PTGFR PTGR1 PTPN14 RAB11FIP4 RABGAP1L RASGRP1 RFPL1 RFPL2 RFTN1 RGS17 RHAG RHOBTB3 RHOD RNF182 RTN4R RUBCNL RUNX1T1 S1PR3 SALL2 SAMD11 SAMD3 SATB1 SBK1 SDK2 SEC11C SEMA3D SEMA3E SEMA5A SEMA6B SERHL2 SFRP1 SHH SHISA2 SLC1A1 SLC27A6 SLC2A3 SLC2A8 SLC39A8 SLC8A2 SLCO1A2 SMARCD3 SMIM24 SNRPD3 SORBS1 SOX17 SOX4 SP8 SPOCK3 SSTR2 ST8SIA4 STARD9 STC1 STIL SYNE1 SYT10 TBC1D9 TBR1 TDRD7 TEC TENM1 TENM2 TENM3 TENT5A TESC TFAP2C TFE3 TGIF1 THBD TIGD4 TIMM17B TIMP2 TLX2 TM7SF2 TMC2 TMC3 TMEM132B TMEM255A TNFAIP8 TNFRSF11A TNFRSF11B TNFRSF14 TNFRSF21 TNIK TRIB1 TRPC3 TRPM2 TSPAN12 TWIST1 UMODL1 UNC13C UNCX USP2 UTRN VAV3 WDR72 WDR86 XCL2 YPEL5 ZDHHC2 ZNF69 ZNF703 ZNF792 ZSWIM5

Column: 44318_2025_409_MOESM3_ESM.xlsx-regulonTargets-HDAC1
Genes (43): ABCA3 ABCB9 ALDH3B1 ALX3 ANGPT4 ARR3 AZU1 C1QL1 CDKN1A CFAP90 CFP CHST1 DLGAP3 EMX2 EPS8L2 FAM131B FOSL1 GBX1 GNG13 GPR83 GPR87 HDAC1 HPGDS INA INPP5D ISM1 JPH4 MAPK10 PHLDA3 PTAFR PXDC1 RNF213 SLC18A3 SLC35G2 SLC4A11 SLC6A3 SMPD3 SYP SYT6 TMEM100 TMEM266 TRNP1 TRPC7

Column: 44318_2025_409_MOESM3_ESM.xlsx-regulonTargets-HES1
Genes (11): ADCY10 CCDC178 CD24 CYP1B1 DIO2 ELAVL4 GABRG1 HES1 ITGA2 MUC1 TTBK1

Column: 44318_2025_409_MOESM3_ESM.xlsx-regulonTargets-HESX1
Genes (38): ADAM11 ADAMTS20 ADGRG1 ADGRL3 APC2 CACNG7 CAPN6 CNTN5 DPYSL5 FEZF1 FHL1 FOXF2 GRIK3 HESX1 HEYL KRT20 LHX2 LHX5 MATK MMP24 NPAS4 NR5A2 NXPH3 POU3F1 RAX SIX3 SLC24A4 SLC48A1 SLC6A19 SLC8A2 SOX2 SST SSTR2 STK32C SYT3 TRIL TTYH1 ZFP2

Column: 44318_2025_409_MOESM3_ESM.xlsx-regulonTargets-HIF1A
Genes (12): ADAMTSL5 CACNG8 CEMIP CHRM1 CTNND2 HECW1 HIF1A IL1RAPL1 MAEL RAB3A RAB40B RGS1

Column: 44318_2025_409_MOESM3_ESM.xlsx-regulonTargets-HNF1A
Genes (252): A1CF A2M A4GNT ABCB4 ABCC2 ABCC3 ABCD3 ABHD15 ACADSB ACSM3 ADAMTS16 ADGRG6 ADH1B ADH4 ADH6 AFP AGMAT AGT AGTR1 AGXT AHSG AK4 AKR1C2 AKR1C3 AKR1D1 ALB ALDH1A1 ALDH1L1 ALDH4A1 ALOX5 AMACR AMBP ANGPTL3 ANKS4B APOA1 APOA2 APOA5 APOB APOH AQP9 ARG1 ARHGAP18 ASAH2 ASGR1 ASGR2 B3GAT1 C1orf210 C3 C5 C6orf52 C8A C8B CA5A CAMSAP3 CBLC CCKAR CD24 CD302 CDC50B CDHR2 CEBPA CFB CGN CHDH CHGB CHRNA7 CHST13 CIDEB CLDN1 CLRN3 CNKSR2 CNNM2 COBL COMT CP CPN1 CPN2 CRB3 CYP11A1 CYP1A1 CYP8B1 DGAT2 DGKK DHRS4 DLK1 DNAJC22 DOCK8 DPYD DQX1 DZIP1L ECM2 EHHADH EIF2AK3 ELAVL4 ENPP3 EPCAM EPHX2 ERBB3 EXOC3L4 F2 F5 FABP1 FGA FGFR4 FGG FKBP11 FN1 FOXA1 FOXQ1 FTCD FXYD2 GAMT GAS2 GCGR GLUD1 GLYCTK GPC3 GPD1L GPER1 GSTA1 GSTA2 GUCY1A2 HABP2 HAS3 HIBADH HKDC1 HNF1A HNF4A HNF4G HPN HS3ST5 HSD17B2 IGFBP6 IGSF1 IL1RAP IL36G INHBA ISX KANK4 KBTBD11 KCNE5 KCNK10 KIF12 KLB KMO LEAP2 LYZ LZTS3 MALL MAOB MBLAC2 MET MFSD6 MPZL3 MTARC1 MTTP MUC12 MUC6 MYH14 MYO5B NEK6 NPC1L1 NPTXR NR5A2 NRCAM OTC PAH PCSK6 PDGFD PDX1 PEX11A PGCKA1 PGPEP1 PHEX PKP3 PLA2G12B PLA2G7 PLAC8 PLPPR1 PNMA3 POU2AF3 PPP4R4 PRKCZ PROX1 PSD2 PXDNL RFX2 RHBG RHOBTB1 RMDN2 RNF128 RNF43 RPH3AL SCML1 SCN7A SEC16B SEMA4G SERPINA1 SERPINA10 SERPINA11 SERPINA5 SERPINA6 SERPIND1 SERPINF2 SHANK2 SI SLC13A5 SLC16A14 SLC22A23 SLC22A31 SLC22A7 SLC23A1 SLC25A42 SLC26A1 SLC28A2 SLC2A2 SLC30A10 SLC38A3 SLC39A5 SLC43A1 SLC46A1 SLC9B2 SMIM24 SNTB1 SORCS3 SP8 SPAG1 SPEF2 SPINK1 STARD10 SULT1E1 SYTL5 TBC1D25 TF TFCP2L1 TFF1 TFR2 TMEM150A TMEM266 TMEM86B TNS3 TRAF1 TTR UGT1A1 UGT2B10 VIL1 VSNL1 VTN ZBTB16 ZNF441 ZNF613 ZSCAN1

Column: 44318_2025_409_MOESM3_ESM.xlsx-regulonTargets-HNF1B
Genes (464): AACS ABCA1 ABCC2 ABCC4 ABCD1 ABRACL ACAD11 ACBD4 ACMSD ACOX2 ACP3 ACSM3 ACSM4 ACY3 ADCY7 ADD3 ADM AIFM2 AJAP1 AK4 AKR1C3 ALDH6A1 ALPL ANO10 ANO4 ANO9 ANXA3 ANXA4 AOX1 AP1S3 APELA APOC4 APOE APOM AQP9 ARHGAP26 ARHGAP39 ARHGAP42 ARHGAP8 ARHGEF16 ARHGEF28 ASRGL1 ATP6V1G3 ATP8A1 B4GALT1 BATF3 BCR BFSP1 BHLHE22 BLACAT1 BMP6 BTBD3 BTG2 C12orf75 C1QTNF1 C1RL C1orf115 C1orf210 C8orf34 CACHD1 CACNA1H CACNB3 CALB1 CAMK2D CAMK2N1 CAMSAP3 CAPN1 CARHSP1 CASKIN1 CCDC160 CCKBR CCL2 CCSER1 CD200 CD274 CDH12 CDH17 CDH2 CDH8 CDKL3 CHDH CHODL CHST3 CHST9 CIDEB CILP2 CKB CLDN18 CLDN22 CLDN24 CLDN6 CLDN7 CLSTN3 CLU CLVS2 CNKSR2 COBL COL18A1 COL19A1 COL23A1 COL4A1 COL4A2 COL4A6 COL9A2 CPN1 CRB3 CRIP3 CTNND2 CTSH CUBN CYP26A1 CYP4A11 CYP4X1 DAPK2 DBNDD1 DCLK3 DENND2C DENND2D DEPDC7 DGKK DHRS11 DIO2 DIO3 DMKN DMTN DOCK3 DOCK8 DYNLT3 EDARADD EHHADH EMID1 EML6 ENTPD2 EPB41L4A EPCAM EPHA1 EPHA2 EPHA4 EPHX1 EPS8L2 ERBB3 ERICH2 ERICH4 ERRFI1 ESRP1 ESRRG EVC EXPH5 F10 F11R F2 FAM171A2 FAM174B FAM181B FAM184A FAM20A FAM20C FAR2 FARP1 FBLN2 FGFR1 FGFR3 FGFR4 FLNB FLRT3 FN1 FOXA1 FOXA2 FOXA3 FOXP2 FRMD4A FTCD FTH1 G0S2 GABRB3 GAL3ST1 GALNT18 GALNT4 GAMT GARIN1A GAS6 GBX2 GCA GCLM GCNT2 GDF3 GLDC GLYCTK GOLT1A GPATCH2L GPR55 GPRIN2 GPX2 GRB10 GRB7 GREM2 GSN H2AP HABP2 HES5 HGD HMGCS2 HMOX1 HNF1A HNF1B HNF4A HOGA1 HPN HSPA12A HTR7 ID1 IGF1 IGFBP6 IGFN1 IHH IRF6 ITGB2 ITIH1 ITPR3 KCNH6 KCNK1 KCNK10 KCNK12 KCNK3 KCNU1 KIF12 KIF13B KIT KITLG KLHDC9 KRABD4 KYNU LAMA1 LCN15 LGALS2 LGALSL LIMCH1 LMBRD1 LMNTD1 LONRF1 LPAR1 LRAT LRRC75B LSR MAOB MAP2K6 MAP7D2 MARCHF1 MBNL3 MCC MCF2L MEP1A MGAT5 MGST2 MIA2 MID2 MLXIPL MPC2 MRAP2 MROH1 MSR1 MTARC1 MTCL1 MTTP MYCL MYH14 MYO3B MYOG NAALADL2 NALF2 NBL1 NCOA4 NECAB2 NEDD4L NEK2 NENF NFE2L2 NOTCH3 NOTUM NRARP NRCAM NRXN3 NSMCE3 NUDT10 OCLN OVCH2 OVOL2 PABIR3 PAH PALM3 PAMR1 PAPSS1 PAQR5 PATJ PCBD1 PCDHAC1 PDX1 PDZK1 PEG10 PELI1 PERP PGC PGM1 PHACTR2 PIEZO2 PIPOX PKP3 PLA2G12B PLAC8 PLCG2 PLCXD3 PLPP3 PLPPR1 PODXL POMC PORCN POU2AF3 PPFIBP2 PPP1R3B PPP2R2B PPP2R5A PRIMA1 PRKCD PRKCQ PROC PROS1 PRRG2 PRSS1 PTGR1 PTPN5 PTPRJ RAB15 RAB17 RAB3B RAB40B RASSF10 RASSF7 RBFOX1 REEP6 REV3L RFFL RFX6 RGS5 RHBDL3 RNF128 RORA RTL1 RTN1 S100A10 S100A13 S100A16 SACK1E SAMD12 SAMD14 SCN7A SCNN1A SDC3 SEMA4D SEMA4G SERPINE2 SFRP1 SGCE SH3BGRL2 SH3YL1 SHB SHF SHISA3 SHTN1 SLC13A3 SLC13A5 SLC16A10 SLC17A1 SLC22A7 SLC24A2 SLC25A20 SLC26A1 SLC28A2 SLC29A1 SLC37A1 SLC37A4 SLC39A14 SLC39A5 SLC39A8 SLC44A3 SLC44A4 SLC52A3 SLC5A7 SLC5A9 SLC6A6 SMAD9 SMIM24 SMPDL3B SMS SNCA SOX13 SP5 SP8 SPAG1 SPEF2 SPINT2 SPMIP5 SPRY2 SQSTM1 SSBP3 SSUH2 ST14 STAMBPL1 STRADB STX3 STXBP2 SYNGR2 SYT13 SYTL5 TBX3 TC2N TCN2 TGIF1 THRB TIGD4 TINAG TLE1 TM6SF2 TM7SF2 TMEM123 TMEM144 TMEM184A TMEM37 TMEM63A TMEM9 TMPRSS2 TNFRSF19 TNFSF12 TNFSF4 TNRC6C TNS3 TOX2 TP53INP2 TPD52 TRIM17 TRIM2 TRPC5 TRPM2 TSPAN33 TTC39A TTC9 TTR UCHL1 UGT8 UNC79 UPK1B USH1C USP54 VEPH1 VILL VIPR2 VSNL1 VWA5B2 ZBED3 ZBTB16 ZBTB7B ZDHHC9 ZNF600 ZNF613 ZNF792

Column: 44318_2025_409_MOESM3_ESM.xlsx-regulonTargets-HNF4A
Genes (824): A1CF A4GNT AADAT ABAT ABCA1 ABCC2 ABCC3 ABCD3 ABCG8 ABHD15 ABI3BP ACAA1 ACAD11 ACADSB ACAN ACOX2 ACP3 ACSM4 ACY1 ADAM23 ADAMTS16 ADAMTS5 ADD3 ADH1A ADH1B ADH4 ADH6 ADM2 AFP AGFG2 AGMAT AGPAT3 AGT AGXT AHSG AJAP1 AK4 AKAP1 AKR1C2 AKR1C3 AKR1D1 ALB ALDH1A1 ALDH5A1 ALDH6A1 ALDOB ALOX5 AMACR AMBP AMDHD2 AMMECR1 AMN AMOT ANG ANKDD1B ANKS4B ANO6 ANO9 ANXA3 ANXA4 AOX1 APOA1 APOA2 APOA5 APOB APOC1 APOC4 APOE APOH APOM AQP3 AQP9 ARG1 ARHGAP18 ARHGAP26 ARHGEF16 ARHGEF28 ASAP3 ASGR1 ASGR2 ASPH ASRGL1 ATP10B ATP2A1 ATP6V0A1 ATP6V1G3 AVP B4GALT1 B4GALT4 BAIAP2L2 BCAM BCL6 BEX1 BHLHE22 BICDL1 BID BKGD BMP6 BRSK2 BSN C11orf24 C12orf75 C1RL C1orf115 C1orf210 C2orf72 C8A C8B C9 CA13 CA4 CA5A CAMK2D CAMK2N1 CAMSAP3 CAPN12 CBLC CCDC88B CCKAR CCKBR CCL20 CD302 CDC50B CDH12 CDH17 CDK18 CDYL2 CEACAM19 CEBPA CES1 CFAP69 CFB CFTR CHDH CHRDL1 CHST13 CHST9 CIDEB CILP2 CKB CLCF1 CLDN1 CLDN19 CLDN24 CLDN3 CLDN4 CLDN7 CLEC2L CLSTN3 CLU CNKSR2 CNNM2 CNNM3 COBL COL18A1 COL26A1 COL4A5 COL9A2 COMT CORO2A CP CPN1 CPN2 CRAT CRB3 CRMP1 CRYM CST3 CTSH CUBN CXCR4 CYB561D2 CYP26A1 CYP2J2 CYP4A11 CYP4X1 DCDC1 DCDC2 DENND2C DENND2D DEPDC7 DEPTOR DGAT1 DGAT2 DHRS11 DHRS3 DLK1 DMD DMKN DNAH1 DNAJC22 DNAJC25 DOCK5 DOCK8 DOK6 DPEP1 DPP4 DPYD DQX1 DST DUSP15 DUSP4 DUSP9 DYNLT2 DYNLT3 DZIP1L ECM2 EDARADD EDEM1 EFHD1 EGFR EHHADH EIF2AK3 EIF4EBP3 ELOVL7 EMB EMID1 ENPP2 ENPP3 ENTPD2 EPB41L4B EPCAM EPHA1 EPHA8 EPHX1 EPHX2 EPO EPS8L2 EPS8L3 ERBB3 ERICH4 ERRFI1 ERVMER34-1 ESRP1 ESRP2 ESRRG ESYT3 ETNK2 EVC F10 F11R F2 F2RL1 F7 FABP1 FADS3 FADS6 FAM151A FAM171A2 FAM181B FAM184A FAM20C FAM222A FAM3B FAP FBLN2 FBXO17 FBXO44 FBXO6 FCGRT FCHSD1 FGA FGB FGD4 FGF17 FGFR1 FGFR3 FGFR4 FGG FGL1 FILIP1L FKBP11 FLNB FLRT2 FLRT3 FMN2 FN1 FOLR1 FOXA1 FOXQ1 FRK FRMD4A FSAF1 FTCD FTL FUCA1 G0S2 GABRG1 GALK1 GALNT16 GAMT GAREM1 GAS2 GAS6 GCA GCGR GCHFR GCKR GCNT3 GDF3 GDPD2 GGCX GIPC2 GJB1 GLDC GLUD1 GLYAT GLYCTK GNRH2 GOLGA7B GOLIM4 GOLT1A GPC3 GPC4 GPD1 GPD1L GPRIN2 GPX2 GRIP2 GRTP1 GSAP GSN GSTA1 GSTA2 GXYLT2 GYG2 GZMK H2AP HAAO HABP2 HAL HAMP HDHD3 HERC3 HGD HKDC1 HMGCS2 HMOX1 HNF1A HNF1B HNF4A HNF4G HOMER2 HOOK2 HPD HPN HPX HRH3 HS3ST5 HSD17B4 HSPA12A HYAL1 HYKK IDUA IGFBP6 IGFBPL1 IGSF1 IGSF22 IHH IL1RAP IL4R INCA1 INHBA IQGAP2 IRF6 IRF8 ISX ITGA6 ITGB2 ITIH2 ITLN2 KANK4 KCNH8 KCNJ16 KCNK1 KCNK10 KCNK12 KDELR2 KIF12 KIF13B KIF1A KIF1C KIFC2 KITLG KLB KLC4 KLF15 KLHL14 KLK13 KLK8 KREMEN2 KRT23 KRTDAP KYNU L1CAM LACTBL1 LAMA1 LAMB1 LCN15 LCP1 LEAP2 LEFTY1 LEFTY2 LGALS2 LGALS3 LGALSL LGR6 LIAT1 LIME1 LINGO2 LIPC LLGL2 LRBA LRP5 LRRC75B LRRC8D LRRK2 LSR LYNX1 LYZ LZTS3 MAGEH1 MAL2 MALRD1 MAOB MAPK13 MARCHF1 MARCHF9 MARVELD2 MARVELD3 MAT1A MATN3 MBNL3 MEP1A MGST2 MIA2 MID2 MLXIPL MNX1 MPC2 MPP7 MPV17L MPZL2 MPZL3 MRAP2 MROH1 MSR1 MST1 MT1A MTARC1 MTARC2 MTFR1 MTM1 MTTP MUC1 MUC12 MUC3A MUC6 MYCL MYH14 MYL5 MYO5B MYO9A NAALADL2 NBL1 NDRG1 NEDD4L NEK6 NENF NFASC NFATC1 NFATC2 NFE2L2 NKAIN4 NLRP7 NMRK1 NPC1L1 NPHS2 NPTXR NQO1 NR1H3 NR5A2 NRGN NUDT14 NUGGC OCLN ORM1 ORM2 OTC OTUB2 OVCH2 OVOL2 OXGR1 P4HA1 PABIR3 PADI2 PAH PALM3 PAPLN PATJ PCBD1 PCP4L1 PCSK1N PCSK5 PCSK6 PCSK9 PCYT2 PDIA5 PDX1 PDZK1 PEG10 PEPD PGBD5 PGCKA1 PGPEP1 PHACTR2 PHF24 PHYHIPL PIEZO2 PIGZ PKD1L1 PKP3 PLA2G12B PLA2G7 PLAC8 PLCG2 PLCXD3 PLEKHB1 PLEKHF1 PLEKHG6 PLEKHH1 PLG PLIN4 PLPP3 PLPP5 PLPPR1 PLXNB1 PMM1 PNMA3 PNPLA3 PNPO POMC PON2 PORCN POU2AF3 POU2F2 POU6F1 PPFIBP2 PPP2R5A PRAP1 PRDM1 PRKCD PRKCZ PRLR PROC PRODH2 PROS1 PRR15 PRR5L PRRG2 PRRG4 PRSS8 PSD4 PTGR1 PTPN5 PTPRF PTPRJ PYGL RAB11FIP4 RAB17 RABEPK RAP1A RARRES1 RASGEF1B RASSF7 RBKS RBM47 RBP4 RBP5 RDH5 REEP1 REEP6 RFFL RFX6 RGN RGS14 RGS17 RGS5 RHBDL3 RILPL2 RIN3 RMDN2 RNASE4 RND1 RND2 RNF128 RNF152 RNF43 RORA RSPH14 RSPO3 RTN1 S100A1 S100A10 S100A13 S100A14 S100A16 S1PR3 SACK1F SAMD12 SARDH SCAND3 SCARB1 SCD SCRN2 SDC2 SDCBP2 SEC16B SEMA4D SEMA4G SERPINA1 SERPINA10 SERPINA4 SERPINA5 SERPINA6 SERPIND1 SERPINE2 SERPINF2 SFXN5 SH2D4A SH3D19 SH3TC1 SH3YL1 SHF SHPK SI SIAE SIDT2 SLC10A5 SLC12A8 SLC13A5 SLC16A10 SLC16A11 SLC16A13 SLC16A2 SLC16A7 SLC17A1 SLC17A5 SLC17A9 SLC19A2 SLC22A23 SLC22A31 SLC23A3 SLC24A2 SLC25A20 SLC25A45 SLC26A1 SLC29A3 SLC2A3 SLC2A5 SLC2A9 SLC30A1 SLC30A10 SLC35D1 SLC35G1 SLC37A4 SLC38A3 SLC38A4 SLC38A8 SLC39A14 SLC39A5 SLC3A1 SLC43A1 SLC44A3 SLC44A4 SLC46A1 SLC51A SLC52A3 SLC5A11 SLC67A1 SLC7A7 SLC9A3 SLCO2B1 SMAD9 SMIM10L2A SMIM24 SMLR1 SNTB1 SOAT2 SOWAHA SOX13 SP8 SPAG1 SPEF2 SPHK2 SPINK1 SPINT1 SPINT2 SPMIP5 SPOCK2 SPRED1 SPTLC3 SPTSSB SSTR2 STAMBPL1 STARD10 STBD1 STC1 STEAP1 STEAP2 STRADB STX3 STXBP6 SULF2 SULT1C2 SULT1E1 SULT2A1 SUOX SURF4 SUSD2 SUSD3 SYNGR2 SYT13 SYTL5 TBC1D8 TC2N TCEA3 TCIRG1 TDP2 TESK2 TF TFR2 THPO THRB TINAG TJP3 TM4SF4 TM6SF2 TM7SF2 TMC4 TMC7 TMEM120A TMEM123 TMEM144 TMEM150A TMEM176A TMEM177 TMEM184A TMEM256 TMEM266 TMEM37 TMEM41A TMEM63A TMEM86A TMEM86B TMEM92 TMPRSS2 TMT1B TNFRSF19 TNFSF12 TNRC6C TNS3 TOB1 TOR4A TOX2 TPCN1 TPD52 TPRA1 TPRG1L TRIB3 TRIM17 TRIM25 TRIM36 TRIM38 TRIM4 TRIM50 TRIM6 TRPC5 TRPV1 TSEN2 TSPAN33 TST TTC22 TTC38 TTC39A TTC9 TTR TVP23A TXNRD3 UGT1A1 UGT3A1 UNC13C UNC93A UPK3A USH1C VAV2 VCAN VIL1 VSNL1 VTN VWA5B2 VWCE WNK4 WWC1 XYLB YIPF2 ZBED3 ZDHHC9 ZFP14 ZFP36 ZFP36L2 ZMIZ2 ZNF189 ZNF280A ZNF48 ZNF552 ZNF566 ZNF600 ZNF614 ZNF782 ZNF785 ZNF799 ZNF816 ZSWIM5

Column: 44318_2025_409_MOESM3_ESM.xlsx-regulonTargets-HNF4G
Genes (36): A4GNT ABCC2 ALB AMBP ASAH2 CARNS1 CCL15 CTSE CYSLTR1 DLGAP3 DZIP1L F5 FMO1 GRIN2A HABP2 HNF4G HOGA1 HPCAL1 HS3ST5 IGFBP1 KBTBD3 MUC6 NR1H4 ORM1 PANX3 PRODH2 RFX6 RHBDL3 SERPINA4 SLC2A9 SLC38A11 SLC38A4 TM4SF4 TMEM86B TMPRSS11B ZNF491

Column: 44318_2025_409_MOESM3_ESM.xlsx-regulonTargets-HOXA10
Genes (150): ABCA4 ABI3 ABTB3 ACE ACKR3 ADAMTS1 AGR2 AGR3 AKAP4 ALCAM ALOX5 ALX3 ALX4 AMBN ARHGAP15 ARL9 ASPHD1 BAG2 C1QTNF3 C2orf72 C4orf36 CCDC184 CCK CCNJL CD4 CDX4 CGA CNBD1 COL15A1 COL21A1 COL4A1 COL4A2 CPA6 CRH CRHBP CRYBA4 CYB5A CYP26B1 CYSLTR2 DENND3 DIO2 DKK2 DLK2 DUSP2 ENC1 EPHX4 ERO1B EVX1 EVX2 FBLL1 FBXO43 FCGR2B FEZ1 FGF9 FOXD1 FOXD2 FURIN FZD10 GABRE GABRG3 GFOD1 GFRA3 GHR GLIS3 GPRC5A GPRC5B GRIA1 GUCY2C HGF HOXA10 HOXA11 HOXA13 HOXA4 HOXA5 HOXA9 HOXB9 HOXC10 HOXC4 HOXC6 HOXC9 HOXD10 HOXD11 HOXD12 HOXD13 HOXD4 HOXD9 ISM1 KCNS3 LCP2 LEFTY2 LRP11 LRRC17 LRRC75B MAB21L1 MAOA MEI4 MGP MMAA MME MMP9 MPP3 MVP MYCN NEDD9 NKD2 NLGN4X NR4A3 NRP2 NTRK2 OAF OLR1 P2RY1 PCDH11X PDE11A PDZD2 PENK PHOX2A PITX1 PITX2 PLPPR5 PMP22 PRAC1 PRRX1 PTHLH RCOR3 RGS1 ROR1 RPRM RSPO2 SH3RF3 SLC31A2 SLC35G2 SLC39A2 SNAI1 SOWAHA SOX13 SP6 SST STAC2 STARD13 STMN2 STXBP5L SYNM TBX4 TES TMEM229A UST WNT5B ZEB2 ZFHX4

Column: 44318_2025_409_MOESM3_ESM.xlsx-regulonTargets-HOXA11
Genes (109): ACE ATP8A1 BMP3 C2orf72 CA12 CACNA1B CAV1 CCDC85A CCK CNBD1 COL15A1 COL4A1 COL6A3 CORO1A CYB561 CYB5A CYP1B1 DENND3 DLK2 DRD2 DUSP2 EGFL6 EVA1A EVX1 EVX2 FAM3D FCGBP FGF9 FOXD1 FURIN FZD10 GABRG3 GADD45G GHR GIMAP7 GNA14 GPR83 GPRC5B GRIA1 GUCA1B GUCY2C HGF HOXA10 HOXA11 HOXA13 HOXA9 HOXB9 HOXD11 HOXD12 HOXD13 HSPB6 HTR7 ISM1 JAM2 KISS1 LCP2 LIPG MAB21L1 MADCAM1 MCOLN3 MEI4 MEOX2 MEX3B MME MSGN1 MVP NAV3 NEDD9 NT5E OAF ORAI2 P2RY1 PARM1 PCP4 PDE11A PDZD2 PENK PITX1 PLPPR5 PMP22 PRAC1 PRAC2 PRKCQ RMDN2 RNF175 RSPO2 SBSPON SLC31A2 SLC9B2 SOX13 SPACA3 SPOCK1 SPRY1 STEAP2 STMN2 TBX4 THSD4 TMCC3 TMEM154 TMEM229A TMEM229B TNFAIP2 TNS1 UNC5A UST WNT2B WNT5B ZC3H12A ZNF774

Column: 44318_2025_409_MOESM3_ESM.xlsx-regulonTargets-HOXA13
Genes (143): AAMDC ABI3 ACE ACKR3 ADAM12 ADAMTS1 ADAMTS20 ADAMTSL1 AGR2 ALCAM ALX4 ANO4 APCDD1 ARHGAP15 ATF3 BAMBI BEND6 BHMT BRINP3 C6orf141 CAMK2N1 CAV1 CCK CD4 CDH7 CDX2 CHST2 CHSY3 CLEC1B CNBD1 CNIH3 COL4A1 COL4A2 CPA6 CPED1 CRHBP CSMD1 CSMD3 CYB5A CYSLTR2 DKK2 DNAI3 DOK4 DYNAP EGFL6 EMILIN1 ENTPD3 EVA1A EVX1 FBN1 FGF9 FHL1 FOXD2 FURIN FZD10 GADD45G GFOD1 GFRA3 GLRA2 GPRC5B GRIA1 HGF HOXA1 HOXA10 HOXA11 HOXA13 HOXA7 HOXA9 HOXB9 HOXC9 HOXD11 HOXD13 IGF1 IGFBP3 IL26 IL2RB ISL1 ISM1 ITGB8 JAM2 KCNS1 LOXL4 LRGUK MAB21L1 MCHR1 MEI4 MEOX2 MET MMP9 MPP3 MYOZ1 NEFL NFKBIZ NKX2-1 NLGN4X OAF P2RY1 PCDH11X PDE4B PDPN PDZD2 PHKA1 PITX1 PITX2 PLAC1 PLPPR5 PMP22 PRAC2 PRRX1 PTHLH RASGRF2 RGS1 RNF175 RNF43 ROBO4 ROR1 RSPO2 SCUBE3 SLC31A2 SLC37A1 SLC39A2 SLC45A3 SMARCA2 SOX13 SPAG1 SPATA18 ST6GALNAC3 STARD13 TBX4 TES TMEM100 TMEM117 TMEM229A TMEM238 TMEM59L TMEM91 TPPP TRPC5 UST ZBTB47 ZEB2 ZNF503 ZNF516

Column: 44318_2025_409_MOESM3_ESM.xlsx-regulonTargets-HOXA5
Genes (56): ABCG2 AMH BDNF CCNJL CDH1 CDX2 CDX4 CYP26B1 CYSLTR2 DIO3 DUSP2 ERO1B ERP27 FGF9 FURIN FZD10 GDF6 GNA14 GPC5 GPRC5A HOXA10 HOXA4 HOXA5 HOXA6 HOXA7 HOXA9 HOXB9 HOXC10 HOXC4 HOXC6 HOXC8 HOXC9 HOXD11 HOXD13 HOXD9 ITGA11 LPXN LRGUK LRRC4C LY6G6D MAFB MET MXD1 NPAS1 NXPH3 OAF ORAI2 PACRG PCDH11X PRRX1 RFX2 SELENBP1 SST UST WNT5B XDH

Column: 44318_2025_409_MOESM3_ESM.xlsx-regulonTargets-HOXA7
Genes (41): ABCG2 BDNF BEND6 C1orf94 CDX2 CDX4 CNFN DACH2 DEPDC7 DNAI3 GAL3ST3 GPRASP1 HOXA1 HOXA4 HOXA5 HOXA6 HOXA7 HOXA9 HOXB9 HOXC4 HOXC6 HOXC8 HOXD4 LPXN LRGUK LRP1B LY6G6D MCMDC2 MFGE8 NPB OSBPL5 PHOX2A POU3F2 PRAC1 PRRT2 SP6 SPON1 URAD WNT5B ZMAT1 ZNF420

Column: 44318_2025_409_MOESM3_ESM.xlsx-regulonTargets-HOXA9
Genes (108): ABCG2 ABI3 ADAMTS1 ADAMTS6 ALX3 ALX4 ANO9 ART5 BAG2 BMP3 CALCA CAV1 CCDC85A CD69 CDH1 CDK2AP2 CDX2 CNIH3 CNR1 CRH CSGALNACT1 CYB5A DEPTOR DLK2 FAM3D FGD4 FURIN FZD10 GDPD3 GIMAP7 GPR137B GPR183 GPRC5B GRIN2D HOXA10 HOXA11 HOXA13 HOXA2 HOXA5 HOXA6 HOXA7 HOXA9 HOXB9 HOXC10 HOXC4 HOXC6 HOXC9 HOXD11 HOXD12 HOXD4 HOXD9 IL17D ISM1 ITGB8 JAM2 KCNS3 KRABD4 LEFTY2 LINGO1 LRAT LRP11 LRRC36 MAB21L3 MAOA MCOLN3 ME3 MEI4 MFGE8 MMP9 NAV3 NCAM2 NR0B1 NT5E OAF P2RY1 PCDH11X PHOX2A PITX1 PITX2 PLAGL1 PLPPR5 PMFBP1 PMP22 POF1B PRKCQ PRRX1 PTGER2 RASGRF2 RPRM SBF2 SERTAD4 SFR1 SLC18A1 SLC31A2 SOX5 SPSB1 SPTSSB SST SUSD1 SYNM TBX4 TMC7 TMEM108 TPPP WNT5B XKR4 ZFHX4 ZNF774

Column: 44318_2025_409_MOESM3_ESM.xlsx-regulonTargets-HOXB3
Genes (149): ADAM12 ADGRA2 ADORA1 AFAP1L2 AHDC1 AHNAK AKAP12 ANK3 ARHGAP6 ARID3C ARL4C ASIC1 ASXL3 ATP2B4 ATRNL1 BAHCC1 BCL11A BCL9L BIN1 BMI1 BMP4 BNC2 BOC BSN CALB2 CCDC3 CD24 CDK14 CDK6 CDON CHD3 CHRNA7 COL11A1 COL1A2 COL25A1 COL6A3 CRB2 CTNNB1 CYGB DCC DNAH1 EGR1 ENOX1 FAM43A FAT4 FBN1 FGFR2 FLCN FOSL2 FOXF1 FOXF2 FZD2 FZD8 GADD45G GAP43 GDF7 GLI3 HAND1 HDAC4 HOXA4 HOXA6 HOXA7 HOXB2 HOXB3 HOXB4 HOXB5 HOXB6 HOXB7 HOXB8 HPCA IGDCC3 IGLON5 IKZF1 IRF1 IRS1 ISLR JADE1 JDP2 KCNK5 KDM6B KLF13 LEF1 LHX8 LRRC32 LRRC63 MAB21L2 MARCKS MECOM MEOX1 MGAT3 MPPED2 MSX1 MYADM MYH9 NCAM1 NDNF NDRG1 NHSL3 NOL4L NPY1R NRP1 NTRK1 NTRK2 PABPC5 PABPN1L PALM PELI2 PIEZO1 PLA2G15 PLAGL1 PLEKHA6 PLEKHG3 PLEKHG5 POU2F2 PRDM6 PRRT4 PRRX1 PRTG PTCH1 RARA RASSF8 RELN RPP25 SAMD4A SATB2 SCARA3 SCUBE2 SEMA4B SETBP1 SHOX2 SMAD3 SOCS2 SSPN SYDE2 TANC1 TEAD1 TLE4 TMEM200B TRIB2 TRIOBP TSHZ3 TTYH2 VASN VIM WIPF1 WNT11 ZFYVE1 ZNF362 ZNF503

Column: 44318_2025_409_MOESM3_ESM.xlsx-regulonTargets-HOXB6
Genes (138): ABTB2 ACE ADAMTS13 ADAMTS2 ADAMTSL2 ADGRA2 ADGRG2 ADNP2 ADORA1 ALDH1A3 ANKH ANO1 ANXA6 ATP11A ATRNL1 BAG3 BAMBI BMP4 CCBE1 CD24 CDC42EP3 CDH10 CDH11 CGNL1 CHSY1 CLSTN2 CNIH3 COL6A3 CREB3L2 CTNND2 DACH2 DDR2 DOK4 EGLN3 ENOX1 EPB41L5 EVX1 FAM163B FBN1 FGF19 FGFR2 FOSL2 FOXF1 FURIN GADD45G GATA2 GFPT2 GNB4 HAND1 HAPLN1 HAS2 HECW2 HIC1 HOXB2 HOXB3 HOXB4 HOXB5 HOXB6 HOXB7 HOXB8 HOXB9 HSPB6 HUNK ID2 IKZF1 IRF1 JADE1 JDP2 KDM6B LEF1 LHX8 LPGAT1 LRFN5 LYSMD2 MAGED2 MAPT MARK1 MEGF10 MSX1 MSX2 NAV2 NDNF NPY1R NR0B1 NRP1 OAF P2RY6 PAG1 PALM PELI2 PHLDB2 PID1 PLAGL1 PLEKHA6 PRAC2 PRDM6 PROM1 PRR9 PRRX1 PRTG PTCH1 PYGO1 RASA3 RASSF8 RBPMS RGS13 RHOB S100A11 SAMD4A SATB2 SEMA3C SEMA6D SH3BP4 SH3PXD2A SHOX2 SKAP1 SLC35G2 SLC9A7 SMARCA2 SNPH SPATS2L SRC SSH1 STK17B SYNJ1 TBX3 TEAD1 TNPO1 TRIM8 TRPV2 TSHZ3 TSPAN5 UNC5B UNC5C WBP1L WIPF1 WNT11 WNT16
